Paper: PMC10878182
Source: Rummagene, which extracts columns of genes from supplementary tables. Genes are given as human symbols even where the study used another organism, and not in the table's order.

Column: HEM3-8-e1-s002.tsv--gene1
Genes (92): ACLY ADGRF3 AGFG1 APOO ARID1A ARPC1B ATG13 BCOR BEX4 BST2 BTN3A2 C8orf44-SGK3 CENPS CENPS-CORT CHMP1B CLPTM1L CSF2RA CYB561A3 CYFIP2 DAP3 DDX17 DGKZ DMXL2 DTNA EIF3D ELF2 ETS1 FAM228B FLT3 FUBP1 GLT1D1 GON7 GPAT3 GPATCH2 GPR55 H3-3B HBS1L HECTD1 HSF4 HSPH1 IQGAP2 ITM2C JARID2 JPT1 KLHL24 LDLRAD4 LIMK2 LTBP2 MAP3K7 MARF1 MRPS31 MRPS6 MTAP MXD3 MYB NCOA4 NDST1 OGA P4HB PDLIM5 PRPSAP1 PTCRA PTPN18 RAB6A RASA3 RBM12 RENBP RFT1 ROR2 SEMA7A SF3B4 SGSM3 SHQ1 SLC19A1 SLC23A2 SLC25A17 SLC7A6 SMG6 SMIM14 SON SRSF11 TMEM255A TRABD TRAPPC2 UBAC1 UCHL3 WDR24 XPNPEP2 ZBTB7A ZRSR2 ZSCAN30 ZSCAN5A

Column: HEM3-8-e1-s002.tsv--gene2
Genes (101): ABCD4 ACOT9 ANKRD66 AP3B1 AP4M1 ARF5 ARID1A ATP6V1B2 ATXN7L1 BRD1 CAPN15 CEP43 CIC CKAP5 COPS2 CPM CPNE1 CYBC1 DCTD DEDD DPH1 EIF3G EMC2 ENTR1 EXOSC6 FBXL8 FCAR FLT3 GET1-SH3BGR GMCL1 GNAS GOLGA2 GOLPH3 HDAC9 HELQ HNRNPH3 IRF8 JADE1 KLC1 KMT2C LAIR1 LILRA4 LSAMP LYSMD4 MBTPS1 MCL1 METTL17 MOB3A MOGAT1 MRPS18B MRPS6 MTDH MTSS2 NAB1 NAV2 NDUFB7 NEK4 NUCKS1 PAIP1 PANK2 PARP4 PEX14 PFKP PGRMC2 PID1 PKNOX1 PLPP1 POFUT2 POMT1 PPA2 PPP1R35 PPP1R9B PRKCD PRMT2 PTMA RALY RBM39 RC3H1 RNF167 RNPC3 RUNX2 RUSC1 SCN9A SERPING1 SH3BGR SLC1A5 SMG7 SYTL2 TGIF2 TGIF2-RAB5IF TIMM23 TLE3 TLN1 TTPAL UBA52 UBE2K UBR5 UQCC1 UVRAG ZGPAT ZRSR2
